Paper: PMC8285376
Source: Rummagene, which extracts columns of genes from supplementary tables. Genes are given as human symbols even where the study used another organism, and not in the table's order.

Column: 41598_2021_94182_MOESM1_ESM.xlsx-Supplementary_Table_6-Supplementary_Table_6_Description_of_genes_influencing_the_graph_theory_measures; 41598_2021_Article_94182.nxml--Gene
Caption: Supplementary Information 1
Genes (5): ZEB1 SLC25A33 TMEM201 ATXN2 SH2B3

Column: 41598_2021_94182_MOESM1_ESM.xlsx-Supplementary_Table_8-Unnamed_3
Caption: Supplementary Information 1
Genes (10): LIPA ANK3 SF1 TPO PTPRN2 NAV2 PAX8 QTMAN CHCHD5 RET
